Paper: PMC10841581 (part 1 of 2)
Source: Rummagene, which extracts columns of genes from supplementary tables. Genes are given as human symbols even where the study used another organism, and not in the table's order.

Column: NIHMS1948195-supplement-2.xlsx-ESCA_SQ-Genename
Genes (1808): A4GNT, AADAC, AADACL2, AARS2, ABCA13, ABCB4, ABCC10, ABCC5, ABHD10, ABTB1, ACAD9, ACO1, ACOT7, ACP3, ACTC1, ACTL6A, ACTL6B, ACTN3, ACTR1B, ACTRT3, ACVR1B, ACY3, ADAM30, ADAM32, ADAM9, ADAMTS3, ADAMTSL1, ADCY2, ADCY5, ADGRA2, ADGRB1, ADHFE1, ADIPOQ, ADIPOR2, ADPRH, ADRB3, ADSS1, ADTRP, AFM, AGAP3, AGAP4, AGAP9, AGFG2, AGR2, AHSG, AIRIM, AKAP3, AKAP6, AKAP9, AKIRIN1, AKTIP, ALB, ALDH1B1, ALDH2, ALDH3B1, ALG1L2, ALG3, ALKBH4, ALKBH6, AMPH, AMZ1, ANAPC15, ANGPTL3, ANKH, ANKIB1, ANKRD17, ANKRD18A, ANKRD18B, ANKRD23, ANKRD27, ANKRD33, ANKRD33B, ANKRD36, ANKRD36B, ANKRD39, ANKRD7, ANKRD9, ANKUB1, ANO1, ANTXRL, ANXA13, AP2M1, AP3M2, AP4S1, APIP, APLP1, APTX, ARAP1, ARC, AREG, ARF6, ARFGEF1, ARGFX, ARHGAP10, ARHGAP33, ARHGAP5, ARHGEF17, ARHGEF26, ARHGEF39, ARID3C, ARID4B, ARK2N, ARL4A, ARL6, ARMC1, ARMC10, ARPC1A, ARPC1B, ASB4, ASH2L, ASL, ASNS, ASTE1, ATF1, ATG16L2, ATG4C, ATL1, ATOSB, ATP11B, ATP1B3, ATP4A, ATP5F1A, ATP5F1C, ATPSCKMT, ATR, ATXN7L1, ATXN7L3B, AZGP1, B3GALNT1, B3GNT4, B3GNT5, B4GALT1, B4GALT4, BAG1, BAG4, BAIAP2L1, BASP1, BAZ1A, BBOX1, BCAP29, BCAT1, BCHE, BCKDK, BDH1, BDNF, BEST3, BET1, BFSP2, BHLHA15, BHLHE22, BHLHE41, BICRAL, BMP8A, BMP8B, BMPR2, BRF2, BRMS1L, BTC, C11orf24, C11orf91, C12orf56, C12orf60, C18orf21, C19orf12, C19orf33, C1orf122, C1orf50, C1orf74, C1orf87, C2CD3, C2orf76, C3orf52, C3orf80, C4BPA, C6orf132, C6orf52, C7orf57, CA9, CABP5, CACNA2D4, CALCR, CAMK2B, CAMTA1, CAND1, CAP1, CAPN1, CAPN11, CAPNS1, CAPNS2, CAPZA2, CARD18, CARD8, CASD1, CASP1, CASP12, CASP4, CASP5, CASQ2, CATSPERG, CATSPERZ, CAV1, CCDC107, CCDC158, CCDC191, CCDC30, CCDC34, CCDC39, CCDC54, CCDC93, CCIN, CCL17, CCND1, CCNE1, CCNG2, CCNI, CCNL1, CCNY, CCS, CCT2, CCT5, CCT6A, CD101, CD200R1, CD200R1L, CD22, CD36, CD44, CD59, CD72, CD9, CDC123, CDC5L, CDCA7, CDCA8, CDH18, CDHR3, CDK14, CDK2AP2, CDK6, CDKL1, CDKL2, CDKN3, CDON, CEBPA, CEBPB, CEBPG, CELA1, CEP126, CEP19, CEP63, CEP70, CEP97, CER1, CES1, CES5A, CFAP100, CFAP144, CFAP300, CFAP91, CFAP92, CFHR1, CFL1, CFTR, CGRRF1, CHCHD2, CHCHD6, CHD5, CHKA, CHMP5, CHRDL2, CHRNA6, CHST8, CIMIP2B, CITED4, CLASP1, CLCN2, CLDN1, CLDN11, CLDN12, CLDN16, CLDN18, CLIP1, CLPB, CLPTM1L, CLRN1, CLSTN2, CLTA, CMBL, CNGA1, CNIH1, CNOT2, CNPY3, CNPY4, CNTFR, CNTLN, COA1, COA4, COG5, COG6, COL1A2, COL28A1, COL6A6, COL9A2, COMMD2, COMMD8, COPB2, COPS5, COQ9, CORIN, COX18, COX5B, COX6B1, CP, CPM, CPN2, CPNE2, CPNE4, CPS1, CPSF6, CPT1A, CRCP, CREB3, CREB5, CREM, CROT, CRPPA, CRYGS, CSMD1, CSMD3, CSPP1, CSRNP2, CTF1, CTIF, CTNND2, CTPS1, CTSE, CTTN, CTTNBP2, CUL2, CUL4A, CUL7, CUL9, CUX1, CXCL2, CXCL3, CYBRD1, CYCS, CYP2W1, CYP3A4, CYP3A43, CYP3A7, CYP51A1, CYP7B1, CYRIB, DAB1, DAP, DAZAP2, DBF4, DBX2, DCAF10, DCAF12, DCAF17, DCP1B, DCPS, DCTN3, DCUN1D1, DCUN1D2, DCUN1D5, DDHD1, DDHD2, DDI1, DDX18, DDX25, DEFB108B, DENND5B, DGKB, DGKG, DHCR7, DHFR2, DHRS7, DHTKD1, DHX36, DIPK2A, DKK4, DLD, DLG2, DLGAP1, DLK2, DLX2, DLX5, DLX6, DMAC2L, DMKN, DMTF1, DNAAF11, DNAAF2, DNAH11, DNAH5, DNAI7, DNAJA1, DNAJB13, DNAJB5, DNAJC11, DNAJC13, DNAJC19, DNAJC2, DNAJC5B, DNPH1, DOCK7, DOK4, DPF1, DPP3, DPPA4, DRC5, DRD3, DTD2, DTX1, DTX3L, DUS4L, DVL3, DYNC1I1, DYNC1I2, DYNC2H1, DYRK2, DYRK4, DZIP1L, DZIP3, EAPP, ECHDC3, ECT2, EDN2, EDNRA, EEFSEC, EFCAB12, EFEMP2, EFR3A, EGFR, EGLN3, EHHADH, EIF2A, EIF2B5, EIF3E, EIF3H, EIF3K, EIF4EBP1, EIF4G1, EIF5A2, ELAPOR2, ELF1, ELFN1, ELOA2, ELOVL2, ELP2, EN1, ENHO, EPB41L5, EPG5, EPHA10, EPHA6, EPHB1, EPHB3, EPO, EPPK1, EPS8, ERBB2, ERC1, EREG, ERICH1, ERLIN2, ERMAP, ERO1A, ERP27, ERV3-1, ERVFRD-1, ERVW-1, ESPN, ESRP2, ESYT3, ETFRF1, ETV1, ETV2, EXO5, EXOSC3, EYS, FAABTP, FAAP24, FADD, FAHD2B, FAM117B, FAM131A, FAM133B, FAM168A, FAM177A1, FAM178B, FAM185A, FAM187B, FAM219A, FAM47E, FAM89B, FANCG, FBRS, FBXL13, FBXL14, FBXL19, FBXO10, FBXO33, FBXO40, FBXO45, FCHSD2, FERMT2, FERRY3, FETUB, FFAR1, FFAR2, FFAR3, FGF12, FGF19, FGF23, FGF3, FGF4, FGFR1, FGGY, FHL3, FIBP, FIGNL1, FIS1, FKBP14, FLVCR2, FNDC3B, FNTA, FOLR1, FOLR2, FOLR3, FOS, FOXA1, FOXL2, FOXM1, FOXO1, FOXP2, FOXRED1, FREM1, FREM2, FRMPD1, FRS2, FUT3, FUT6, FXR1, FXYD1, FXYD3, FXYD5, FXYD7, FYTTD1, FZD1, FZD6, FZD8, G2E3, G3BP2, GABRB1, GABRG1, GABRR3, GAL, GALNT1, GALNT6, GALNT8, GALT, GAP43, GAPDHS, GATA3, GATAD1, GBA2, GBX1, GCM2, GCNT2, GDAP2, GDF10, GDF6, GDPD5, GEMIN2, GFM1, GFOD1, GGN, GGPS1, GHSR, GIGYF1, GINS4, GJA9, GJC3, GJD4, GLI2, GMFB, GMNC, GMPS, GNAI1, GNAT3, GNB4, GNE, GNGT1, GNL2, GNMT, GNPDA2, GNPNAT1, GNS, GOLGA6L2, GOLGA7, GOLGB1, GOLIM4, GORASP2, GOT1L1, GP5, GP9, GPAT4, GPATCH1, GPC2, GPER1, GPHB5, GPI, GPR132, GPR137C, GPR146, GPR149, GPR15, GPR153, GPR156, GPR22, GPR87, GPRIN2, GRAMD1A, GRAMD1C, GRB7, GRHPR, GRIN2D, GRIP1, GRK7, GRM3, GRTP1, GSDMA, GSDMB, GSDMC, GSDME, GSK3B, GSTP1, GTF2E1, GTPBP10, GTPBP2, GUCA1A, GUCA1B, GUF1, GUSB, HACD2, HAO2, HAT1, HAUS1, HAUS5, HDAC9, HDHD2, HECTD1, HEG1, HELB, HEPACAM2, HES2, HEYL, HHLA2, HIGD1C, HINT2, HIVEP1, HIVEP3, HLTF, HMGA2, HOOK1, HOOK3, HPCAL4, HPN, HPS3, HRG, HSD3B1, HSD3B2, HSP90AB1, HSPA2, HSPB6, HSPBAP1, HTR3C, HTR3D, HTR3E, HTRA4, HYCC1, HYI, ICMT, IER3IP1, IFT122, IFT57, IGF2BP2, IGF2BP3, IGFBPL1, IGFLR1, IGFN1, IGHMBP2, IGSF10, IGSF11, IKBKB, IKBKE, IKZF3, IL11RA, IL18BP, IL19, IL1RAP, IL22, IL26, ILDR1, IMPG2, INAVA, INO80C, INPP5B, INPPL1, INSIG2, INSM2, INTS13, IQCB1, IRAG2, IRAK3, IRF6, IRX6, ITFG2, ITGA6, ITGB8, ITIH2, ITPKB, JUN, KANK4, KAT6A, KAT8, KATNAL2, KBTBD6, KBTBD7, KCNA1, KCNA5, KCNAB1, KCNAB2, KCNC2, KCNE3, KCNH2, KCNK4, KCNK6, KCNMB2, KCNMB3, KCNQ4, KCNU1, KCTD15, KCTD7, KCTD8, KDELR1, KHDRBS2, KICS2, KIF13B, KIF24, KIF5C, KIN, KIRREL2, KIRREL3, KLC2, KLC4, KLF12, KLF5, KLHDC1, KLHDC2, KLHDC3, KLHL21, KLHL24, KLHL35, KLHL38, KMT2E, KMT5B, KNG1, KPNA1, KPNA4, KPNA7, KRAS, KRIT1, KRTAP5-10, KRTAP5-11, KRTAP5-7, KRTAP5-8, KRTAP5-9, KRTDAP, KY, L1TD1, L2HGDH, LAD1, LAMA1, LAMB4, LAMP1, LAMP3, LAMTOR1, LANCL2, LDLR, LEKR1, LEMD3, LETM2, LETMD1, LGALS3, LGI4, LGR4, LGR5, LHFPL3, LHFPL6, LHX5, LIG1, LIN37, LIN7C, LIPT2, LLPH, LNP1, LPCAT2, LPXN, LRATD2, LRCH3, LRFN3, LRP5, LRR1, LRRC10, LRRC15, LRRC17, LRRC34, LRRC3C, LRRC58, LRRC73, LRRD1, LRRIQ4, LRTOMT, LRWD1, LSG1, LSM1, LSR, LTBP3, LTBR, LTO1, LY6D, LY6K, LYNX1, LYPD2, MAB21L3, MACC1, MACF1, MAD1L1, MAD2L1BP, MAFK, MAG, MAGEF1, MAK, MAN1A2, MANEAL, MAP3K9, MAP4K2, MAP4K5, MAP6D1, MARCHF11, MARCHF6, MARCO, MASP1, MB21D2, MBD4, MBIP, MBLAC1, MCCC1, MCF2L2, MCM2, MCMDC2, MDM2, MEA1, MEAF6, MED12L, MELK, MELTF, MET, METAP1D, METTL8, MFSD1, MFSD2A, MGAT2, MIA2, MICALL2, MIEN1, MIPOL1, MISO1, MLF1, MMD2, MME, MMP1, MMP10, MMP12, MMP13, MMP15, MMP17, MMP3, MOCOS, MORC1, MOSPD3, MRGPRD, MRGPRF, MROH1, MRPL11, MRPL14, MRPL2, MRPL21, MRPL3, MRPL32, MRPL48, MRPS10, MRPS17, MRPS18A, MRPS22, MRPS31, MRPS35, MSL2, MSMP, MSRB3, MT1G, MT1M, MTF1, MTFR1, MTHFD2L, MTRF1, MUC12, MUS81, MVK, MYBL1, MYC, MYCBP, MYCL, MYEOV, MYL12A, MYL12B, MYL2, MYLK, MYNN, MYO1G, MYO1H, MYO3B, MYO7A, MYOG, MYOM1, MYORG, MYRFL, MYSM1, NAA16, NAA50, NAAA, NAALADL1, NADSYN1, NAPEPLD, NAT16, NBEAL1, NCEH1, NDRG1, NDUFA9, NDUFB5, NDUFB6, NDUFS5, NDUFS8, NDUFV1, NECTIN3, NEDD9, NEK11, NEMF, NEU3, NEUROD2, NEUROD6, NFIA, NFIB, NFKBIA, NFKBID, NFKBIE, NFX1, NFXL1, NFYC, NHLH2, NIFK, NIN, NIPAL1, NIPSNAP2, NIT2, NKD2, NKX2-1, NKX2-8, NKX6-3, NLGN1, NME9, NMNAT3, NOD1, NOL6, NOL7, NOL9, NOP58, NOTCH2, NPAS3, NPC1L1, NPHP3, NPHS1, NPR2, NPTX2, NPY4R, NR1I2, NR3C2, NRBP2, NRCAM, NRIP2, NRTN, NSD3, NSMCE2, NSUN3, NT5C1A, NT5C3A, NTAQ1, NTF3, NUAK2, NUBPL, NUDT16, NUDT19, NUDT2, NUDT5, NUDT8, NUMA1, NUP107, NUP54, NXPE3, NYAP1, OCM2, ODAD1, ODAPH, OMA1, OPA1, OPTC, OR13J1, OR2A12, OR2A2, OR2A25, OR2A5, OR2AE1, OR2AT4, OR5AC2, OR5B21, OR5H6, OR5K2, OR5K3, ORAI2, ORAI3, ORC5, ORMDL3, OSBPL11, OSBPL3, OSTN, OTULINL, OXCT2, P2RY1, P2RY2, P2RY6, P3H2, P4HA3, PAAF1, PABPC1, PABPC4, PACS1, PAK1, PAK1IP1, PAK2, PAQR9, PARL, PARM1, PARP11, PARP9, PATJ, PAX5, PAX9, PCID2, PCOLCE2, PCYT1A, PDCD10, PDCD2L, PDE2A, PDE7A, PDGFD, PDHX, PDIA5, PDK1, PDK4, PEG10, PEX1, PEX5L, PEX6, PF4, PF4V1, PFN2, PGAM2, PGAP3, PGF, PGM2L1, PHACTR1, PHC3, PHETA1, PHF13, PHF3, PHGDH, PHKG1, PHLDB2, PHOX2A, PIAS2, PIGO, PIGX, PIGZ, PIK3CA, PIK3CB, PIK3CG, PIK3R4, PILRA, PITPNM1, PITPNM2, PKD1L1, PLA2G15, PLA2G4C, PLAAT1, PLAT, PLCH1, PLCXD2, PLEKHA2, PLEKHA8, PLEKHB1, PLEKHG3, PLEKHG5, PLEKHG6, PLLP, PLOD3, PLPBP, PLPP5, PLS1, PLSCR5, PLXNA1, PMPCB, PNMT, PNPLA8, PODXL2, POGLUT1, POLB, POLD3, POLE2, POLH, POLM, POLQ, POLR1C, POLR1E, POLR2I, POLR2J, POLR2J2, PON1, PON2, POP4, POU5F1B, POU6F1, PPEF2, PPFIA1, PPFIA4, PPIE, PPME1, PPP1R14A, PPP1R1B, PPP1R42, PPP1R9A, PPP2R3A, PPP2R3C, PPP2R5D, PPP6R3, PPT1, PREX2, PRKCI, PRKD1, PRKRIP1, PRMT7, PRMT8, PRODH2, PRORP, PROSER1, PROSER2, PROZ, PRPH2, PRR14, PRR23A, PRR23B, PRR23C, PRSS3, PRSS36, PSCA, PSENEN, PSMA6, PSMC2, PSMC6, PSMD2, PSMD3, PSMD8, PSPH, PSTPIP2, PTCRA, PTGER2, PTGFRN, PTK7, PTP4A1, PTPN20, PTPN4, PTPRB, PTPRO, PTPRR, PUS7, PVRIG, PYGL, QTRT2, RAB11FIP1, RAB1B, RAB21, RAB3IP, RAB43, RAB6A, RAB6B, RAB7A, RABGEF1, RABL3, RAD51AP1, RAD52, RALB, RALGAPA1, RANBP9, RAP1B, RAP2B, RAPGEF4, RAPGEF5, RASA2, RASAL1, RASSF3, RASSF5, RASSF6, RASSF8, RBL2, RBM34, RBM42, RBM48, RBP1, RBP2, RBP3, RCHY1, RDH12, RECK, RELN, RELT, RETNLB, RGCC, RGP1, RGS9BP, RHEX, RHNO1, RHO, RIGI, RIMBP2, RIMS3, RIN1, RINT1, RLF, RMP64, RNF121, RNF13, RNF139, RNF168, RNF169, RNF170, RNF207, RNF38, RNF40, RNF7, ROPN1B, ROPN1L, RPL22, RPL36, RPL36AL, RPL39L, RPL6, RPL7L1, RPLP0, RPN1, RPP25L, RPRD1A, RPS29, RPS3, RPUSD4, RRAGC, RRP36, RRS1, RSPH9, RSRC1, RTP1, RTP2, RTRAF, RUBCN, RUNDC3B, RUSC2, RUVBL1, RXYLT1, RYK, RYR1, SACK1A, SACK1H, SAMD7, SAMD9, SAMD9L, SAP25, SAV1, SAXO1, SAXO6, SBDS, SCARB2, SCFD1, SCMH1, SCN1B, SCN8A, SCNN1A, SCTR, SDAD1, SDHAF1, SDHAF3, SDSL, SEC61A1, SEC61A2, SEC61G, SEC62, SEM1, SEMA3C, SEMA3D, SEMA4C, SEMA5A, SEMA5B, SENP2, SENP5, SEPHS2, SEPTIN11, SEPTIN14, SERP1, SERPINE1, SERPINH1, SERPINI2, SETD1A, SF3A3, SF3B2, SGCE, SGK1, SGK3, SH2B2, SH3GL2, SHANK2, SHARPIN, SHB, SHROOM3, SI, SIAH2, SIGLEC15, SIGMAR1, SIPA1, SIPA1L3, SIRAL1, SIRT4, SIRT5, SLC11A2, SLC12A3, SLC12A7, SLC12A8, SLC12A9, SLC14A2, SLC15A2, SLC1A2, SLC20A2, SLC22A15, SLC22A7, SLC25A12, SLC25A13, SLC25A15, SLC25A21, SLC25A36, SLC25A40, SLC25A51, SLC26A3, SLC26A4, SLC26A5, SLC26A9, SLC29A1, SLC2A1, SLC2A2, SLC30A8, SLC33A1, SLC35B2, SLC35E3, SLC39A6, SLC41A3, SLC49A4, SLC4A8, SLC60A1, SLC6A19, SLC6A2, SLC6A3, SLC7A14, SLC7A6, SLC7A6OS, SLC7A9, SLC9A9, SLC9C1, SLC9D1, SLCO2B1, SLFNL1, SLITRK3, SLURP1, SMAGP, SMAP2, SMC4, SMCO1, SMCO3, SMIM13, SMIM19, SMOC1, SMPD3, SMU1, SMURF1, SNIP1, SNX13, SNX15, SNX4, SNX6, SORBS2, SOS2, SOWAHB, SOX14, SOX2, SP4, SP5, SP8, SPACDR, SPAG17, SPAG8, SPATA16, SPATA31F1, SPATA31G1, SPATS1, SPC24, SPCS2, SPDYE1, SPDYE2, SPDYE3, SPDYE6, SPINK4, SPINT2, SPMIP4, SPMIP6, SPMIP8, SPRED3, SPSB4, SPTB, SPTSSA, SQLE, SRCAP, SRD5A1, SRF, SRGAP1, SRI, SRP54, SRPK2, SRPRA, SRPRB, SSR3, SSTR1, ST3GAL4, ST7, ST8SIA5, STAG1, STAG3, STAR, STARD10, STARD3, STEAP1, STEAP1B, STEAP2, STEAP3, STEAP4, STK17A, STK31, STOML2, STOML3, STRN3, STX1B, STX4, STYX, SUMF2, SUMO1, SUN3, SUPT3H, SVOP, SYCP2L, SYNE4, SYNGR4, SYPL1, SYT15, SZT2, TACC1, TAF3, TAF6, TAGLN3, TAMALIN, TAS1R1, TBC1D10B, TBC1D15, TBC1D30, TBC1D7, TBCB, TBCC, TBCCD1, TBK1, TBL1XR1, TBX10, TBX15, TCAP, TCF24, TCIRG1, TEAD4, TECPR1, TENM2, TENT5C, TERT, TESK1, TESMIN, TEX47, TEX55, TF, TFAP2A, TFCP2, TFCP2L1, TFDP1, TFDP2, TFPI2, TFR2, TFRC, TG, TGIF1, THAP1, THAP12, THAP2, THAP3, THAP5, THAP6, THAP8, THEM6, THPO, THSD7A, TIGAR, TIPARP, TIRAP, TJAP1, TLK1, TLN1, TM2D1, TM2D2, TM4SF1, TM4SF18, TM4SF19, TMBIM4, TMCO2, TMEM108, TMEM130, TMEM143, TMEM147, TMEM14B, TMEM14C, TMEM151B, TMEM170B, TMEM177, TMEM184A, TMEM184C, TMEM185B, TMEM212, TMEM229B, TMEM243, TMEM248, TMEM37, TMEM39A, TMEM44, TMEM63B, TMEM65, TMEM71, TMEM8B, TMPRSS12, TMPRSS7, TMT1A, TMX1, TNFRSF1A, TNFRSF25, TNFSF10, TNIK, TNK2, TNNT2, TOMM20, TOMM5, TOMM70, TOPBP1, TOPORS, TOX3, TP63, TPCN2, TPH2, TPRA1, TPRG1, TPST1, TRA2A, TRAPPC6B, TRERF1, TRH, TRHDE, TRIB1, TRIM42, TRIM44, TRIM45, TRIM55, TRIM56, TRIM59, TRIP13, TRIT1, TRMT10B, TSC22D2, TSKU, TSLIG3C, TSN, TSPAN13, TSPAN9, TTC29, TTC6, TTF2, TTYH3, TUBGCP3, TULP3, TXK, TXNDC16, TXNRD3, TYW1, TYW2, TZMP1, U2AF1L4, U2SURP, UBA5, UBAP1, UBAP2, UBE2D4, UBE2R2, UBR2, UBXN7, UCHL5, UCP2, UCP3, UFSP1, UMPS, UNC13B, UNC93B1, UNCX, UPF2, UPK1A, URGCP, URI1, USF2, USF3, USO1, USP6NL, UTP11, UTS2B, VANGL1, VCP, VCPIP1, VCPKMT, VDAC3, VEGFA, VEPH1, VGF, VKORC1L1, VOPP1, VPS50, VPS8, VRTN, VSTM2A, VWA3B, VWA5B2, VWDE, VXN, WARS2, WASHC2C, WASHC5, WBP11, WBP4, WDR12, WDR3, WDR53, WDR5B, WDR62, WDR87, WDR88, WNK1, WNT11, WNT5B, WWTR1, XPO5, XPOT, XRRA1, XXYLT1, YAP1, YARS2, YEATS2, YEATS4, YIF1B, YIPF3, YIPF7, YRDC, YTHDF3, ZBBX, ZBED2, ZBED8L, ZBTB11, ZBTB20, ZBTB32, ZBTB38, ZBTB48, ZBTB5, ZC3HC1, ZCCHC7, ZCWPW1, ZDHHC19, ZDHHC23, ZDHHC24, ZFAND2A, ZFAND4, ZFP14, ZFP30, ZFP36L1, ZFP69, ZFP69B, ZFP82, ZIC1, ZIC4, ZKSCAN5, ZMPSTE24, ZMYND12, ZNF107, ZNF114, ZNF117, ZNF138, ZNF146, ZNF148, ZNF24, ZNF260, ZNF273, ZNF30, ZNF318, ZNF345, ZNF382, ZNF383, ZNF396, ZNF397, ZNF420, ZNF461, ZNF488, ZNF527, ZNF529, ZNF536, ZNF565, ZNF566, ZNF567, ZNF568, ZNF569, ZNF570, ZNF571, ZNF572, ZNF573, ZNF585A, ZNF585B, ZNF599, ZNF607, ZNF622, ZNF639, ZNF646, ZNF680, ZNF684, ZNF688, ZNF689, ZNF697, ZNF703, ZNF706, ZNF713, ZNF747, ZNF764, ZNF768, ZNF790, ZNF792, ZNF804B, ZNF829, ZNF850, ZNF875, ZNF92, ZNHIT1, ZNRF2, ZNRF4, ZSCAN21, ZSCAN30, ZSWIM9, ZXDC

Column: NIHMS1948195-supplement-2.xlsx-PAAD-Genename
Genes (1458): ABCB4, ABCB5, ABCG5, ABCG8, ABHD1, ABHD12, ABRACL, ABTB1, ACADL, ACBD6, ACKR5, ACOT13, ACOXL, ACRBP, ACTL8, ACTMAP, ACTN4, ACTR10, ACTRT3, ADAM9, ADAR, ADCK2, ADGRE3, ADIPOR1, ADIPOR2, ADORA1, ADORA2B, ADRM1, ADSS2, AGBL5, AGK, AGO2, AGPAT5, AHCYL2, AHI1, AIDA, AJAP1, AK9, AKAP10, AKAP12, AKAP19, AKAP3, AKAP9, AKIRIN1, AKR1B10, AKR1B15, AKT2, ALKBH5, ALMS1, ALS2, ANGEL2, ANKFN1, ANKRD29, ANKRD40, ANP32E, ANXA13, ANXA2R, AOAH, AP2B1, APH1A, APLF, APOA2, APOBEC1, ARF1, ARFIP1, ARHGEF39, ARID3C, ARL8A, ARMH3, ARNT, ARPC1A, ARPC1B, ARPC5, ARV1, ASAH1, ASB10, ASB4, ASH1L, ASH2L, ATF6, ATN1, ATOSB, ATP1A1, ATP1B1, ATP4A, ATP5F1E, ATP6V0A4, ATXN7L1, ATXN7L3B, AURKA, B3GALNT2, B3GALT2, B4GALT3, B4GALT6, B9D1, BAG4, BAIAP2L1, BCAP29, BEND3, BICD1, BIRC7, BLOC1S3, BLTP3A, BLVRB, BLZF1, BMAL2, BMP8B, BNIPL, BPIFB2, BRAF, BRAT1, BRF2, BRI3, BRINP2, BRINP3, BROX, BTG2, BTN3A1, BTN3A2, BTN3A3, BTRC, BYSL, C12orf57, C12orf71, C17orf75, C18orf21, C19orf12, C19orf47, C1orf115, C1orf198, C1orf226, C1orf35, C1orf50, C1orf53, C1orf74, C20orf144, C2CD5, C2orf69, C4BPA, C5orf34, C5orf47, C6orf141, C9orf72, CA14, CA9, CABLES2, CABYR, CACNA1C, CACNA1S, CACNA2D4, CACYBP, CADM4, CALN1, CAND1, CAP1, CAP2, CATSPER4, CATSPERG, CBLC, CBLL1, CBX1, CCDC107, CCDC121, CCDC138, CCDC163, CCDC28A, CCDC61, CCDC71L, CCDC91, CCER1, CCHCR1, CCL25, CCL27, CCM2, CCNC, CCND1, CCND2, CCND3, CCNE1, CCNP, CCNY, CCT2, CD22, CD46, CD58, CD72, CD84, CD9, CDC73, CDCA3, CDCA7L, CDCP2, CDH2, CDHR3, CDK4, CEBPD, CEBPG, CELA1, CENPQ, CENPV, CEP350, CEP43, CEP57L1, CERS2, CFAP141, CFAP298, CFHR2, CFHR5, CFLAR, CHCT1, CHD4, CHIT1, CHRAC1, CHRM2, CHRM3, CHST12, CILK1, CIMIP1, CIMIP2B, CKS1B, CLASRP, CLC, CLDN11, CLDN15, CLK2, CLPTM1, CLTA, CLTC, CLXN, CMAS, CMPK2, CNIH4, CNKSR3, CNOT2, CNPY1, CNTFR, CNTNAP2, COA6, COG2, COL9A2, COL9A3, COLGALT2, COP1, COPB1, COPS7A, COQ8B, COX11, COX20, CPM, CPSF6, CR1L, CREB3, CREB3L3, CREG1, CRISP1, CRISP2, CRISP3, CROT, CSMD2, CTAGE1, CTBP1, CTPS1, CTSZ, CTTN, CUL2, CWC22, CYB5R1, CYCS, CYP24A1, CYP2B6, CYP3A4, CYP3A7, CYP4F2, CYP4F3, CYRIB, DAAM2, DAB2, DAP3, DARS1, DARS2, DBNL, DCAF12, DCAF17, DCAF8, DCP1B, DCPH1, DCST1, DCTN2, DCTN3, DCUN1D5, DDHD2, DDX1, DDX11, DDX18, DDX59, DEDD, DEFB1, DEFB124, DENND3, DENND5B, DHCR7, DHX40, DISP1, DLD, DLGAP1, DLX3, DMPK, DMWD, DNAAF5, DNAH14, DNAH8, DNAJB5, DNAJC14, DNM1L, DOP1A, DPM1, DPY19L4, DRC8, DRG2, DSC2, DSC3, DSG1, DSG2, DSG3, DSG4, DUS4L, DUSP10, DUSP12, DUSP23, DUXA, DYNLT1, DYRK1B, DYRK2, DYRK4, ECH1, EEF1AKMT3, EFNA1, EFNA3, EGLN1, EGLN2, EID2, EID2B, EIF2AK2, EIF2AK3, EIF3B, EIF3K, EIF4E3, EIF4EBP1, EIF5B, ELFN1, ELK4, ELOVL3, ELP2, EMG1, EMILIN2, EML2, EMX1, ENPP3, ENSA, EPN2, EPRS1, ERBB2, ERC1, ERGIC2, ERLEC1, ERLIN2, ESCO1, ETFRF1, ETHE1, ETNK1, ETV1, EVA1C, EVPLL, EXO5, F5, FAABTP, FAAP24, FABP1, FADD, FAM120B, FAM131B, FAM133B, FAM135A, FAM153A, FAM20B, FAM217A, FAM217B, FAM221B, FAM53A, FAM78B, FAM89A, FAM8A1, FAM91A1, FANCG, FAR2, FBL, FBXL14, FBXL20, FBXO16, FBXO17, FBXO27, FBXO28, FBXO36, FBXO4, FBXO46, FBXO48, FBXW4, FCGBP, FCGR3A, FDPS, FERRY3, FGD4, FGD6, FGF8, FGFR1OP2, FH, FHDC1, FHOD3, FIGNL1, FIRRM, FKBP4, FLAD1, FLII, FMNL2, FMO3, FN3K, FOXJ3, FOXM1, FOXN2, FOXP1, FRS2, FSAF1, FZD3, FZD9, GALNT1, GALNT2, GALNT8, GALT, GAPDH, GAREM1, GARRE1, GATA4, GATAD1, GBA1, GBA2, GCLC, GCM1, GCNT7, GDAP2, GEMIN7, GET4, GFRA4, GGPS1, GID8, GIMAP5, GINS1, GIPR, GJA10, GJC2, GJD4, GLCCI1, GLRX2, GMCL1, GMFG, GNA11, GNA12, GNAT3, GNB3, GNE, GNG11, GNPAT, GNS, GOLPH3L, GOLT1A, GOLT1B, GORAB, GORASP2, GPATCH11, GPATCH2, GPI, GPN1, GPR137B, GPR160, GPR20, GRB7, GREB1L, GRIP1, GSDMB, GSDME, GTPBP10, GUCA2A, GUCA2B, GUK1, GZF1, H2AC1, H3-3A, HAPLN2, HAUS3, HAUS5, HBS1L, HCN3, HEBP2, HECA, HELZ2, HHAT, HHIPL2, HIBCH, HINT3, HIPK4, HMGA1, HMGA2, HNRNPL, HNRNPU, HORMAD1, HOXD13, HPS6, HS3ST5, HSD17B7, HUNK, IARS2, IBA57, IBTK, IDO1, IFFO1, IFIH1, IFNAR2, IFNGR1, IFNL1, IFNL2, IFNL3, IGFBP1, IGFL4, IGFLR1, IGHMBP2, IGSF3, IGSF8, IKBKE, IKZF1, IL10RB, IL17A, IL1B, IL20RA, IL36B, IL36RN, IL38, IL6, ILRUN, IMPA1, IMPACT, ING3, ING4, INHBC, INO80C, INTS1, INTS13, INTS15, INTS2, INTS7, IPO8, IPO9, IQUB, IRF2BP1, IRGQ, ITFG2, ITGA6, ITLN2, ITPKC, ITPRID1, IVL, IVNS1ABP, JKAMP, JMJD4, KANSL1L, KAZALD1, KCMF1, KCNA6, KCNJ9, KCNK6, KCNMB4, KDM7A, KEL, KIAA0040, KIAA1328, KIF21B, KIFAP3, KIR2DL4, KISS1, KLHDC9, KLHL12, KLK12, KLK15, KLRC1, KLRC4, KPRP, KRAS, KRT75, KRTAP5-10, KRTAP5-8, KRTAP5-9, LACTB2, LAMA5, LANCL1, LARGE1, LAT2, LAX1, LCE1D, LDB1, LEFTY2, LEMD2, LEMD3, LETM1, LETM2, LGALS13, LGALS14, LGALS7, LGALS7B, LILRA4, LINGO4, LLGL1, LLPH, LMTK2, LPAR5, LPCAT3, LPGAT1, LPIN2, LRAT, LRATD2, LRCH4, LRFN2, LRRC10, LRRC23, LRRC31, LRRC37B, LRRC42, LRRC52, LRRC59, LRRFIP1, LRRIQ4, LRRN4, LRTM2, LSM1, LSM14A, LSM14B, LSR, LTBP1, LTBP4, LTBR, LTO1, LYPD3, LYPD5, LYPLAL1, LYRM2, LZTS2, MAB21L3, MACF1, MAD1L1, MAEA, MAN1A2, MAP3K10, MAP3K2, MAP3K5, MAP4K1, MAP7, MAPK7, MAPKAPK2, MARK4, MBTD1, MCEE, MCM2, MDM2, MED13, MED20, MED21, MED23, MED24, MED29, MED9, MEOX2, MERTK, METTL1, METTL13, METTL18, METTL4, MGAM, MGST3, MIA3, MIB1, MIEF2, MIEN1, MIP, MIS18A, MKRN1, MLF2, MMADHC, MMD, MMP13, MMS22L, MMUT, MND1, MOCS1, MOGAT3, MPC2, MPHOSPH10, MPZ, MPZL1, MR1, MRGBP, MRM2, MROH2B, MROH5, MRPL35, MRPL43, MRPL51, MRPL55, MRPL9, MRPS10, MRPS12, MRPS14, MRPS21, MRPS33, MRPS35, MRPS5, MRS2, MSMP, MSRA, MSTO1, MTF1, MTIF2, MTMR11, MTMR9, MTRES1, MTX1, MUC12, MXD4, MYB, MYC, MYCBP, MYCL, MYL12A, MYL12B, MYNN, MYO1D, MYO1G, MYPOP, NAA20, NACA2, NADSYN1, NANOG, NANP, NAPEPLD, NAPSA, NBAS, NCAPD2, NCCRP1, NCF1, NCOR1, NCR1, NCR2, NCSTN, NDC80, NDUFA12, NDUFA9, NDUFB2, NDUFB9, NDUFS2, NECTIN2, NEIL2, NELFA, NELFCD, NENF, NEUROD2, NFE2L1, NFIX, NFKBIB, NFYA, NFYC, NIM1K, NIT1, NME1, NME2, NME7, NME8, NOL10, NOLC1, NOP2, NOTCH2, NPAS4, NPBWR1, NPC1, NPL, NPM3, NPR2, NR1D1, NR1I3, NRBP1, NRF1, NRP1, NSD2, NSD3, NSL1, NSMCE2, NTPCR, NUAK2, NUCKS1, NUDT1, NUDT3, NUMBL, NUP107, NUP133, NUP43, NVL, NXT1, OARD1, OAZ3, OC90, OCM2, ODR4, OGA, OGDH, OPA3, OPRM1, OR2A12, OR2AE1, OR2S2, OR6B2, OR6K6, OR6P1, OR9A4, ORAI2, ORMDL2, ORMDL3, OSBPL1A, OSGEPL1, OSGIN2, OTUD7B, OXCT1, OXR1, P3H1, PABPC4, PACC1, PACSIN1, PADI2, PAF1, PAIP1, PAK4, PAPOLG, PARD3, PARD6B, PARP1, PARP11, PARP12, PAXBP1, PCNX2, PCTP, PCYOX1, PDCD2, PDE6D, PDIA6, PDSS2, PDZD7, PECR, PERP, PEX1, PEX19, PEX5, PEX7, PFDN2, PFDN4, PFKFB2, PGAP3, PGLYRP1, PGM3, PHB2, PHC3, PHGDH, PHLDB3, PIGC, PIGL, PIGM, PIGO, PIK3R4, PINX1, PIP, PKIB, PKP2, PLA2G4A, PLD3, PLD5, PLEKHA2, PLEKHA3, PLEKHB2, PLEKHF1, PLEKHG2, PLEKHG6, PLG, PLN, PLPBP, PLPP5, PM20D1, PMEPA1, PMVK, PNMT, POGK, POGZ, POLL, POLN, POLR1G, PON1, POP4, PPCS, PPDPF, PPDPFL, PPFIA1, PPFIBP1, PPIE, PPIG, PPIH, PPOX, PPP1R13L, PPP1R17, PPP1R1B, PPP1R21, PPP1R3D, PPP1R9B, PPP2R5A, PPP6R3, PPRC1, PRDX6, PRELID3B, PRIM1, PRKAR1B, PRKCI, PRL, PRMT8, PRND, PROKR1, PRP4K, PRPF3, PRPS1L1, PRSS55, PRUNE1, PRX, PSEN2, PSG4, PSMA1, PSMA3, PSMA7, PSMB1, PSMC4, PSMD11, PSMD3, PSMD8, PSMG3, PSORS1C1, PTGES3, PTGFRN, PTK2, PTMS, PTPN6, PTRH2, PVRIG, PYCR2, PYGB, PYM1, PYROXD1, QPCTL, QSOX1, RAB11FIP1, RAB19, RAB1A, RAB21, RAB22A, RAB3IP, RAB4A, RAB4B, RABIF, RAD51AP1, RAD52, RALGAPA2, RAMP3, RAP1B, RARA, RBBP5, RBBP8, RBKS, RBM24, RBM34, RBM46, RBM48, RCOR3, RDH16, RECQL, REDIC1, RELB, RELN, REP15, REPS1, RESF1, RFPL4A, RGP1, RGS7, RGS8, RHBDD1, RHBDL2, RHBG, RHNO1, RHOT1, RHPN2, RIMKLA, RIMOC1, RIMS1, RIMS3, RINL, RIOK3, RLF, RMC1, RMND1, RNASEH1, RNF125, RNF135, RNF138, RNF139, RNF148, RNF170, RNF187, RNF19A, RNF2, RNFT1, RNPEP, RO60, RP1, RPL19, RPL37, RPP25L, RPRD2, RPS10, RPS16, RPS6KB1, RPS6KC1, RRAGC, RRAS2, RRP15, RSBN1L, RSL1D1, RSPO3, RTF2, RTN2, RUSC2, RUVBL1, RXRG, RYR1, S100A1, SACK1A, SAMD4B, SAMD9, SAMD9L, SAP130, SARS2, SATB2, SAXO6, SCAF4, SCAF8, SCAMP3, SCGB2B2, SCMH1, SCNN1A, SCYL3, SDCCAG8, SDHC, SDR9C7, SDS, SEC61A1, SEC62, SEMA4F, SEMA4G, SERPINC1, SERTAD1, SERTAD3, SESTD1, SF3A3, SF3B4, SFT2D2, SGK1, SH2B2, SH2D1B, SH3BGRL2, SHC1, SHD, SHISA4, SHKBP1, SHMT1, SIGMAR1, SINHCAF, SIPA1L2, SIRT2, SIT1, SIX5, SKA2, SKIL, SLAMF7, SLBP, SLC18B1, SLC22A15, SLC22A23, SLC25A13, SLC26A3, SLC26A8, SLC26A9, SLC2A12, SLC2A13, SLC30A6, SLC35A1, SLC35B1, SLC35B3, SLC35D3, SLC35E3, SLC35F6, SLC35G5, SLC37A3, SLC39A7, SLC41A1, SLC45A4, SLC4A1AP, SLC50A1, SLC60A2, SLC66A3, SLC67A2, SLC7A9, SLCO1A2, SLCO4A1, SLF2, SMC6, SMCHD1, SMCR8, SMG7, SMG8, SMG9, SMIM29, SMURF1, SMYD2, SNAP47, SNRPD1, SNRPD2, SNRPE, SNX11, SNX16, SNX19, SNX8, SOD1, SOX13, SOX17, SOX7, SP8, SPAG1, SPAG17, SPAG9, SPAM1, SPAST, SPATA17, SPATA31F1, SPATA31G1, SPDEF, SPIDR, SPINT2, SPMIP7, SPRR4, SPRTN, SPRYD4, SPSB2, SQLE, SRP9, SRRM5, SS18L1, STAB2, STAC2, STAG3, STARD3, STAT1, STK17A, STK3, STOML2, STON1-GTF2A1L, STRN, STX16, STX6, STXBP4, SUCO, SUPT5H, SUZ12, SVBP, SWT1, SYCP2, SYMPK, SYNJ1, SYPL1, TAC1, TACC1, TACC3, TADA1, TAF11, TAF1A, TAF4, TAF5L, TAF8, TAGLN2, TAPBPL, TARS2, TAS2R41, TAS2R50, TATDN1, TATDN3, TBC1D26, TBC1D31, TBC1D32, TBC1D8, TBCE, TBP, TBPL1, TBX15, TBXAS1, TCAP, TCF15, TCF19, TCIM, TDP2, TDRKH, TEAD4, TECPR1, TENT5A, TESK1, TEX261, TFB2M, TFPI2, TGIF1, THBD, THEM4, TIGAR, TIGD4, TIMELESS, TIMM17A, TIMM50, TIMM9, TIPRL, TLN1, TLR5, TM2D2, TM6SF2, TMBIM4, TMCC3, TMCO1, TMEM127, TMEM129, TMEM140, TMEM154, TMEM18, TMEM181, TMEM182, TMEM183A, TMEM213, TMEM229A, TMEM243, TMEM267, TMEM65, TMEM67, TMEM81, TMEM8B, TMEM9, TNFRSF11B, TNFRSF1A, TOM1L1, TOMM20, TOMM40, TOMM40L, TOMM7, TOP3A, TOR3A, TP53BP2, TPCN2, TPGS2, TPI1, TPM3, TPRA1, TRAF5, TRAM1, TRAPPC6A, TRAPPC8, TRAPPC9, TRHDE, TRIB1, TRIM11, TRIM16, TRIM17, TRIM2, TRIM24, TRIM37, TRIM40, TRIM45, TRIP12, TRIT1, TRMT1L, TRPM7, TRRAP, TSACC, TSEN15, TSLIG2, TSLIG3A, TSLIG3C, TSNARE1, TSNAX, TSPAN12, TSPAN31, TSPAN33, TSPAN9, TSTD1, TTC13, TTC19, TTC27, TTC39C, TTC9B, TTF2, TTL, TUBD1, TULP3, TVP23B, TYW2, U2AF1L4, UAP1, UBA2, UBAP2, UBB, UBE2Q1, UCHL5, UCK2, UFC1, UFL1, UGGT1, ULK2, UNC13B, UPK1A, UQCC2, UQCRFS1, URB1, URB2, URI1, USF1, USF2, USP21, USP32, USP45, USP5, UTP11, UTP25, UVSSA, VAMP4, VANGL1, VAPB, VASP, VCP, VEZT, VIRMA, VMP1, VPS37D, VPS45, WARS2, WASHC5, WDFY1, WDR26, WDR3, WDR43, WDR45B, WDR87, WDR91, WNT5B, XKR6, XRCC1, XRCC2, XRN2, YARS2, YBX1, YEATS4, YIF1B, YRDC, YY1AP1, ZAN, ZBP1, ZBTB2, ZBTB32, ZBTB35, ZBTB7B, ZC2HC1A, ZC3H11A, ZFAND2A, ZFP14, ZFP36, ZFP69, ZFP69B, ZKSCAN1, ZKSCAN3, ZMPSTE24, ZMYND12, ZNF112, ZNF146, ZNF155, ZNF17, ZNF180, ZNF2, ZNF207, ZNF217, ZNF221, ZNF223, ZNF225, ZNF226, ZNF227, ZNF230, ZNF234, ZNF235, ZNF264, ZNF283, ZNF286A, ZNF304, ZNF383, ZNF384, ZNF395, ZNF417, ZNF428, ZNF45, ZNF460, ZNF527, ZNF536, ZNF543, ZNF546, ZNF548, ZNF552, ZNF566, ZNF570, ZNF572, ZNF573, ZNF575, ZNF576, ZNF585A, ZNF586, ZNF587, ZNF669, ZNF670, ZNF683, ZNF697, ZNF703, ZNF705D, ZNF776, ZNF780A, ZNF780B, ZNF805, ZNF814, ZNF829, ZNF91, ZPBP2, ZSCAN30, ZSWIM7
